Gene lists read by software from the paper's tables and supplementary files (Rummagene). Names were converted to human gene symbols, whatever the organism studied; row order is not kept.

Genes (1881): MGLL, H1-8, DEFB115, PTGS1, CTRB1, CLK1, STRC, LY6E, FGF3, NECAB2, KCTD14, NCR3LG1, DNAJB4, PIP5KL1, NEU4, LDLR, KNOP1, TMEM47, PPP4C, DUSP3, HSPA1L, FAM149A, WDR38, CATSPERB, LMX1B, MRC2, CYP26A1, MGST2, CLEC18C, CRACR2A, RSPH10B, HSPA6, SELENOM, SLC35A2, AJUBA, HOGA1, ABCA6, PPM1E, RASGRF2, MAFA, KDM5A, MN1, SNAP29, RPL39, RUVBL2, ADCY7, MBOAT7, YPEL3, MICA, PRR5, ASIP, TMPRSS12, CFP, RESP18, ORAI2, CSF1, ACOT12, BTN3A3, GAGE2E, TREH, CYGB, ADORA2A, TESK1, EGR2, TIGD3, SMIM1, DDIT4, NUDT9, PHKG1, BTN3A2, TSEN34, RCN3, LRRC38, PERM1, FAP, SYCE2, MPV17L, NUDC, EFNB1, FAM184B, PGGHG, PPME1, PRRG4, USP21, MGAM, MMP16, ARHGDIG, RPS25, SEC22C, CHD3, TRIM3, MAPK11, COL26A1, TDRD1, DPY19L2, COL2A1, NSF, FGF18, AGO4, HSPE1, GAGE12J, RASL12, GPR132, S100A10, AHSA1, USP13, SIX4, DDT, AZU1, CRHR1, FZD5, TRIM9, CENPV, GPRASP3, KCNN1, DRD4, ACAD10, HEBP2, PUS3, CCNO, JUND, ZNF394, CASP7, CELF5, ADRM1, LRRC69, SLC13A3, ARID3B, CFAP61, UNC80, TMEM95, CCT5, FBXW10B, MYO1A, WFDC2, USP5, ZNF831, TMC4, CDC42EP3, CBR1, UNC13D, MVB12A, PKP1, STAT2, ZNHIT1, KLK13, C2orf66, LGI1, HTR6, VCF2, ACAP1, KIAA1755, SLC25A17, WDR49, MINPP1, AACS, CERS6, RPL3L, DOK3, RBFOX3, GSTA5, ATP2C1, WTIP, TTC9B, ENPP5, TM2D3, ANKRD37, PTCH2, BCL2L15, CLASP1, HSPB8, PPM1J, GPR83, COLEC11, SP110, GAGE4, KANSL1L, CGAS, CD164L2, ANAPC16, SIX1, FAM9B, SERP1, TM6SF2, CPS1, LYL1, HNMT, PCDHGA2, EMX1, SCD, VPS13A, SCTR, SERPINB9, ARAF, CRABP1, ZNF706, TSPYL4, SLC45A4, KLF2, CORIN, CHRNB1, DHDH, RWDD2A, SMIM24, UCN2, CYP39A1, CEP295NL, LRRC63, CACYBP, SMARCA2, ADRA2C, IRX2, OR4F21, DLG4, PPP1R42, LGALS3, CPLX4, DCAF4L1, BEST3, RAB11FIP4, CAMK2G, FGD6, UPK1A, MPV17L2, CENPA, C8orf88, OSGIN1, NUDT10, GCNA, ESPNL, LEFTY1, BAZ2A, GAGE12C, FGF22, TRIM17, CRYAB, KCNH3, DUOXA1, NECTIN3, CLEC3B, SPMAP2L, SLA2, PPFIA3, ZSCAN10, ENG, CPNE9, NOL4L, NOP56, GARIN5B, TAS2R8, GAGE12E, TRIM56, DGKI, KISS1R, TENT5A, SYCP3, APOE, ARAP3, SRGAP1, LTBP1, SEMA7A, TIMM10B, ARAP1, IP6K3, TERT, CATSPERZ, C1QBP, ISYNA1, ALOX15, UXT, RAP1GDS1, BTG3, GPHRB, CLDN3, B4GALNT2, SLPI, SULT6B1, C1orf116, ATP9A, MRM3, DUOX2, CDKL1, DOCK10, CACNA1D, RASGRP2, MRFAP1L1, AZI2, CPLX3, ACSL1, SECTM1, PTOV1, IDS, PLPPR5, NOCT, WNT4, BEND3, VIPAS39, MRPS25, LITAF, CPLX1, NOG, MMP11, PLA2G4C, PSG1, MXD4, UCP3, ATP5F1E, CFAP43, ZNF799, PLVAP, GAGE12F, SLC8A2, CSDC2, UQCRQ, CNN2, RAI2, CLDN4, PFKFB4, SYNM, HSD17B3, FAM111B, ST6GALNAC4, DAB2, CLRN3, ADAMTSL5, SPSB1, TMPRSS4, AVPI1, LAT2, GAGE2D, CMIP, SCARA3, SULT1A1, CAV3, FLVCR2, BAG2, ZNF280A, KIAA0513, TSTD1, LRRC8C, ITGA2B, ZC3HAV1, DUS1L, NAT9, TSPYL2, C1QTNF4, POU4F3, PPL, SDHAF1, SOCS1, BAAT, FBXL20, BRF2, AKR7L, TMEM31, GAGE12I, SLC4A1, RGS2, NOTCH1, AMHR2, HBQ1, PDE2A, LEAP2, RFPL2, HMGB1, CHRNA2, PRSS55, OPRL1, METTL21A, SYT8, IGFBP3, TPPP, FBXW10, SCIN, TSEN15, HDAC4, QTRT1, FAM107B, JMJD6, LVRN, NTAN1, MAMLD1, CCDC121, KHDRBS1, LAMB1, HSPH1, GON7, CCDC185, PRAG1, FAM131A, TP73, ITPK1, GOLGA6L10, HHIPL2, LMAN2L, C1QTNF2, CPA2, NEU1, FLNC, CR1L, SAMD14, DPYSL2, SEC14L6, STPG3, KDR, GAGE5, RAI1, LARP4, EARS2, TBC1D10C, LAMP1, SACK1E, PIP5K1C, SACK1F, SNX31, PXMP2, SLC6A4, PDZRN3, POTEH, NPR3, JSRP1, COL6A1, ATP6V1C1, KIAA1549, ITPKA, EFEMP2, CNIH1, HSPA12B, RGMA, GAL3ST2, KLF13, CWF19L2, AQP10, CDKN2D, BOK, PSG8, P4HA1, RTN1, PPP1R3C, SRSF5, SLC12A7, DUSP1, COLQ, TYW3, ZDHHC11, STIP1, TBC1D26, TPT1, BAIAP2, BMP4, S1PR2, DLL3, PREX1, SMIM35, RNF216, HSPA4L, C19orf67, ASPRV1, PLTP, PTPN22, ICAM2, ZNF705B, MOGAT3, DIRAS1, CS, SULT1A2, ARMCX5-GPRASP2, STARD10, SPOCD1, FAM25A, STARD5, ITGA5, SRMS, IL34, MAPK8IP1, CTSA, TCHHL1, UNC119, FCGRT, FERMT3, NOXRED1, ALDH1A3, ASCC1, B4GALNT3, GKAP1, RABGAP1L, XYLT1, MATCAP2, MMP15, GAL3ST1, CNNM1, DCHS1, POTED, LYG1, P2RY6, SNORC, TAF10, PDE6D, TMEM243, CACNB4, ADAMTS9, CXCL16, NUDT4B, PDLIM4, CFAP161, SUV39H2, GAGE6, JMJD7, TBC1D30, MCIDAS, IRF8, VSTM2A, ZFAND2A, KIFC3, TAC3, TCTN1, NR5A1, INPP5A, NLRP6, CLEC4F, TICAM1, MIB1, HSBP1, MIA, DCLRE1B, ACTB, ERICH5, LRP2BP, FAM161A, SNAI1, KIAA1614, CCDC13, CFAP46, TLN2, TCIRG1, ZNF436, SLC6A17, SCUBE1, ACTN3, NEB, UBC, BST1, LHX3, TMEM101, CD79A, AOC3, ZNF774, IER5, TTYH2, MAGEH1, CLDN11, NXN, TLCD4, DBN1, MLF1, CA4, PRUNE2, CYLD, PYY, ARHGAP21, CKS1B, UBE2F, EBF4, PITX1, AKR7A2, DBH, C19orf33, RHO, B3GLCT, JPH3, SLC22A1, TUT1, NPTX2, SLBP, CHRD, CSPG5, TM2D2, DDTL, SEMA4D, SH3BGR, CLIP2, NPHP1, CELF6, HEMK2, SLC5A3, LMAN1L, HEY1, PNLDC1, COTL1, SMIM29, SNAPC2, HSD11B1, RFPL3, SEMA4B, SLC46A2, MAMDC2, TAS2R9, ITGB7, RASA4B, ARID1B, PLEKHA6, LRRIQ3, COL23A1, SESN3, NGB, UBA7, EPHA8, DIXDC1, TULP2, CFAP53, HGD, MEGF6, GAS1, TUSC2, VPREB3, LGR6, MAP1A, MKNK2, HSPA4, C1QTNF1, CA12, FAM167A, SPRY4, MUC20, CHST14, ASB9, LDAF1, ACAT2, TRIM16, SCARA5, PPID, COL20A1, PCYT2, PPP1R26, SLC22A15, PRKCSH, SRP14, CHRNA5, NT5C1A, EGR1, TRMT112, XPNPEP3, TENT4B, KCNG4, HSBP1L1, ONECUT2, STAT6, FGF12, ZNF525, RAB13, SELPLG, ATP13A4, ZNF443, ENDOG, GPR155, LAMB4, ATP2A1, BCOR, RHPN1, ULBP3, DYNLL1, PPIC, DARS1, C3orf22, PSG4, CCT8, PDZK1, DHH, GIPC3, DNTTIP2, NES, TRA2B, ATF3, CA7, GSTT2B, TSPAN13, NAGPA, HUNK, SERINC4, FTCD, SPHK2, CDC6, ANLN, OVGP1, SLC26A7, ZMYND10, BAHD1, OAS2, N4BP2L1, TEX19, FNDC11, SLC17A8, MITD1, TNFSF9, FAM43A, ZNF665, FLOT2, CFAP91, FRMPD4, LIMCH1, METTL23, COL7A1, TCP1, IFI30, CCDC102A, CD3E, PTGER3, PLEKHG4B, RSBN1L, IRAK2, PTGES3, BRME1, SLC13A2, CCDC28B, SCARB1, PSTPIP2, CTSV, CD2BP2, POTEF, PKD1L3, RASSF10, SENP1, MYOM1, CD276, OSER1, ULBP1, SLC45A3, NLRC3, BEST2, OAZ1, ANKMY2, SPIB, SYCP2L, SV2C, MEGF11, NIPAL4, LATS2, NOS2, AAMP, ABCB9, SACK1A, GATA4, NPC1L1, DHX34, ME2, NHLH1, UGT8, FBXL14, PKN3, PKNOX1, FBXO47, SARDH, PHETA1, NTN4, GPC5, OTULIN, CHLSN, SALL3, COPZ2, SPP2, CRAT, NCCRP1, MYH15, BMS1, LRRC73, TNFSF12-TNFSF13, ARHGDIB, PGM3, TFF2, IRS4, GPBP1, B4GALNT1, MXRA8, EDA, CCT3, ANG, PRMT3, BST2, NRXN2, CDC37, CPO, SLC26A11, POLQ, FTH1, EFNA2, MTMR11, SPNS1, SP5, ZNF843, JMJD7-PLA2G4B, AJM1, FCRL3, C19orf38, DBNDD2, C1QTNF8, OXTR, BANP, ELOVL5, ZNF761, RASA4, ARRB1, CACNA2D2, BID, FABP3, TRAF2, HSPA8, DCXR, KDM2A, MCRIP1, ITGB1BP1, LRRN1, HSPD1, TIMM29, TMEM132A, INTS2, SERTAD1, CNRIP1, IFI35, SLC25A27, KLHL25, JUP, TNFRSF11A, COL9A3, LLGL2, CCDC93, APBA3, DISP2, PRKCA, FRK, HNRNPA2B1, HK3, TMEM120A, SACK1C, DLX3, TRIM47, TSPAN11, PHF8, PCDHB2, SLC19A1, DNAJC7, PPP1R1C, HAUS4, VPS37D, OLFML3, SPOCK2, FBLL1, RAB24, CLIC5, DAND5, COPA, GYS1, PGK1, CYP27A1, APC2, SULT1C2, KRT37, PHLDA2, KCNQ2, MTCH1, GPC1, SKOR1, ST8SIA5, SLCO4C1, TPD52L2, YWHAG, FCGBP, NKRF, XRCC3, KCTD11, RNF166, PRDX1, ANKRD42, PTPRK, INCA1, ZNF473, HSPB1, MPDZ, OSM, GPRC5A, PGF, PPP1R36, PIM2, SLX1B, SERHL2, TIMP2, EPDR1, ID2, DRC2, SCN4B, DUSP5, DSE, DENND2D, GRIK5, FRZB, GPHRA, CASS4, DYSF, ANO1, MICOS10-NBL1, LRRC74B, PDGFRB, GTF3C3, LGALS4, SNX3, HVCN1, PSMC3IP, SOD1, RARB, SLC35F6, DYNLT2, PDE10A, PODN, ACTA1, AKR7A3, GAGE13, NKIRAS1, LNX1, EPHB6, TMCO4, MBOAT2, ZNF385A, TICRR, MSRB3, GNAT1, ADPRHL1, PLOD3, PIGF, WHRN, TG, NUCB1, CACFD1, SLC25A42, NAA16, LRRK1, CP, GNB1L, FOXP4, RGS9BP, PLD4, EEPD1, PRDX6, NOD2, HDC, TPRA1, CCDC81, MYLK3, CABP4, PMP22, LRAT, PRR13, RAB17, TMEM161A, ZNF395, TRIO, SNAP23, VIL1, SLC16A4, SULT4A1, KLK14, TRPM2, NACAD, TIPE3, SULT2B1, NR2E3, GNG11, LY96, IGSF9B, CD14, KMO, APP, APCDD1L, PRRT2, HIBCH, LCN12, NECAP2, COL5A1, C11orf96, UBE2QL1, CKS2, TMEM259, EIF1AD, ATG4A, TACC3, ATP5F1B, SPMIP10, RAB43, SIGLEC16, ABHD3, SUSD2, HSP90AA1, PRR18, ERICH3, CERS3, STX11, TOMM34, IL2RB, SHISA4, ENTPD2, ADCK2, RGL2, TTLL10, KIF7, INHBB, BTBD16, NTSR2, ERICH4, VHLL, FURIN, TXLNA, NFKBID, CD83, DDAH2, TPH2, ANXA1, OPA1, POPDC2, FKBP4, SLC7A5, FOXN1, ASPN, FAAH2, TPP1, DNAH11, IQSEC1, CD247, HBZ, ENTPD8, BAG3, SLC22A13, FAM180B, NUDT16L1, PALLD, BTN2A2, FXYD1, GALNT9, PARP12, ARHGEF16, POTEI, MORF4L2, RAB3IP, SEMA6C, NEK11, PLAC8L1, GNG7, CAMK2D, SF3B4, SLC39A4, DNAJB6, DGKE, SNX22, SLC12A8, FGFR4, ARHGAP4, DHRS3, ARG2, PRKD2, TAF7, SYT6, ZNF441, BRIX1, CPE, CCT2, ELAVL3, GSTT4, LAMB3, GABARAP, FBXO2, APBB1, SLC9A5, NUDT4, RANGAP1, P2RX6, MACROD1, TMEM171, TTC33, GPR137, FUT7, CFB, CFAP184, SHROOM1, TAX1BP1, ST8SIA2, RRP7A, PDK4, CREB3L4, PDE8B, SOWAHC, CENATAC, SP9, CCT4, LMTK1, DNAJC30, BICC1, TOMM22, CHAC2, MYCT1, DEPP1, C11orf91, AK1, FES, C12orf75, PLA2G12B, CLEC17A, HDHD2, SCARB2, UPB1, ESAM, NUDT11, KPTN, MAPK13, CRYZ, MMD2, CREG2, TDRD12, CCT7, BACE2, PILRA, SLC25A47, AZIN1, CLCN4, GAGE7, ST6GALNAC6, FOSL2, ARC, TRPM1, CDH1, SYT15, EPGN, PMVK, RND1, MCL1, F10, CFAP96, STK32C, KCP, DISC1, TOM1L1, ADAP1, SLC17A9, FOXD3, HMOX1, SLCO4A1, DPH2, GNPTG, POTEE, RFPL1, FXYD7, PAN2, RNF133, ZNF813, QRICH2, STMN4, PRDM16, SPTAN1, CILP2, ASGR1, WBP2, ALOXE3, CDKL4, PNMA1, SPDYA, HERC3, PABPC4L, PPP1R3G, IL17RB, SLC29A3, INPP5J, ZBTB8B, SLC24A4, ZNF275, EPHX1, SLC9D1, INSIG1, JUN, RIIAD1, PCOLCE, RNASE4, KRTCAP2, SLC6A8, EDN1, ANKRD13B, CRABP2, CARD9, ANO7, DAPK3, CSRP2, ANTXRL, MLXIPL, EIF2B5, PFKM, FXR1, PPP1R15A, IGF2BP2, NPM2, TMPRSS6, CASP10, CHCHD10, NAPRT, MAPK15, ANXA3, ROPN1L, MORC4, SURF1, CIB2, HCN2, KATNAL2, SH3KBP1, FTL, USP50, DNAJB1, CLCN6, MFSD2B, P2RX5, TTC16, KAT2A, SULT1A4, SLC38A3, SARAF, FRMD6, TERB2, FAM47E, SPINDOC, IL16, VDAC1, SLC6A13, FGF17, SPEF1, ZFAND4, TBC1D28, FCMR, SPRED2, CACNA1E, C18orf32, GOLT1A, ACOT7, TLL2, CADM1, ALPK3, NTF3, MYO1F, TRIM46, ADAM20, STPG4, MAFB, TBX3, HAMP, SORCS2, ABTB2, ANTXR2, PHB1, TMOD1, PSMD10, DMRTA2, ZDHHC7, GPATCH3, ZC4H2, MAT2A, BCAR1, SPATC1L, NGRN, ID3, AP4B1, NCR3, BTBD6, ANK1, HERC4, HSPE1-MOB4, SIRPA, DEDD2, CES3, NUDT22, CTSZ, RGCC, GADD45G, HOXC13, GAGE12B, FAM227A, GAGE2B, GMFG, ACRBP, EIF2AK2, GJD4, GDF9, RFX8, LRWD1, FAM53A, HIPK1, ATG101, CDHR4, GGT1, BANF1, POLN, NGEF, FGFR3, POTEB3, SLC4A5, PLEKHA8, LRTM3, PRDM10, ULBP2, KCNK4, DVL2, ZNHIT2, ATAD3C, NINJ1, ANKAR, KCNH4, TNFRSF14, ID4, TNNI2, SLC66A1, CEACAM21, PROSER3, SPIN4, USF3, PRDM11, DNHD1, NBL1, LYPD1, CAPN11, UBE2H, CARHSP1, RRAD, MAMDC4, TAS1R3, LGALS1, DNAJA4, ZSCAN1, FUT6, PGAM5, INPP5K, ZSCAN31, ALDH8A1, HSP90AB1, CALB2, H2BC18, PLCH2, RASD1, SEMA4G, CCDC30, GRHL1, PSMG1, NMB, GPR25, CLU, CYBC1, OIT3, ADAMTS6, S100A14, TMEM235, CSPG4, TMEM37, GGA2, LGI4, CDC20B, STX1A, PLXNA2, IGF2BP1, GAGE10, PWWP3B, ACTRT3, PASK, HAPLN4, DNLZ, NPB, IMPA1, ZNF534, PI4K2B, ALDH2, KCNMB4, ACTR3C, CHST15, TMEM91, PCSK6, FABP7, MICALL2, RAPGEF1, TBX4, NEK10, ME1, CCL26, PLSCR2, TMEM97, NR4A3, SLC5A11, POTEB2, SAMD1, DRC1, MCF2, TMEM59L, CACNA1G, GPR84, CMYA5, TUBA4A, BATF3, PTMS, HAS3, PLOD1, ANXA6, CTRB2, ZBP1, ALDOC, NXT2, TYROBP, KANSL1, CIART, PTGDR2, FOLH1, ADSS1, NAB2, C17orf67, THTPA, PRR35, ATOH8, SHKBP1, EPO, ARHGEF26, UBR2, OOEP, POTEM, TNFSF13, GPN1, ADGRL2, SLC26A2, VWA3A, NOP58, B3GNT6, SERPINC1, SLIT1, CDH3, NEIL2, SUGT1, SERTAD4, KISS1, SLC6A20, P2RY1, CARD14, TBPL1, NAB1, SORBS1, GLUL, SELENOK, OVOL1, GRIA3, RFLNA, ANKDD1B, CHRNA4, NHSL3, FSCN1, VARS2, TBX6, PYGB, IHH, DBP, DIP2C, CD74, DEGS1, MTSS2, HSPA1A, IMPDH2, GGTA1, MGARP, PTGR2, SPATS2L, MAB21L3, SAT1, NRAP, LETM1, SMTN, VSIR, ULK3, METRNL, PLEKHJ1, TAFA5, MDGA1, PCDH19, ZNF320, TNF, SYN1, NR4A1, CCDC117, DNAI1, SUSD1, ZNF410, NLGN3, DUSP2, PLA2G10, DCLK2, PDE4C, PAIP2, GAGE2C, SELENOW, SPTBN5, ERLN, KCND3, SLC5A5, C1S, COX6B2, EFEMP1, CNR1, MGAT2, SYT5, CCNP, KPNA5, AKAP5, COA3, IQCF1, MOCS2, CPED1, MAP7D2, GRIN3B, POR, ABCA7, DMP1, LY6G6C, GAGE1, PCDH1, UBE2B, LAMA5, TJP2, WNT7B, RECQL4, DGLUCY, ARHGAP5, VWA2, FAM153A, MEX3B, GNAS, SYNE4, DSCAM, LTK, RHBDF2, RAB44, OVCH1, GRK7, C1QTNF3, POTEG, TNFAIP3, TNIP2, ATP6V1G1, MBNL2, SIRPB1, RNFT1, MLKL, COPS7B, ANKLE2, ZFP2, S100A2, JOSD1, SLC45A2, HRK, MCRS1, MICB, AURKAIP1, RETN, NTSR1, RHBDD2, H2AP, PLXNC1, YIPF1, RHEBL1, MCU, GP6, SKIC8, DIO3, RPUSD3, BTK, CXCR4, CFAP74, ASTL, MAGIX, HBA2, JTB, PNPLA1, CCT6A, LDHC, ATPSCKMT, HPX, HES6, RHOB, SURF2, ZNF701, MEP1B, MYCN, AANAT, EEF1G, LY6G5C, MAGI3, NAIP, TRAPPC2L, IL5RA, GPRC5B, DNAJA1, FRMD1, GPRASP2, NKIRAS2, FDFT1, EFCAB13, SULT1A3, MBP, TMEM184C, DRP2, WNT3, ACER2, SLC6A3, SCG5, EFCAB12, BMP7, NCSTN, TBC1D2, BAMBI, TMEM236, DHX58, FLT3, ITGB3BP, TMPRSS9, TSPOAP1, ACHE, PRTG, VWA5B2, GLMP, MXRA7, SPACA4, CLMP, WNT9A, MASP2, NPTXR, TXNDC8, SUN3, ZCCHC2, SERPINH1, PAPOLA, NHLRC4, MARVELD1, PCDHB3, GCGR, CD300A, DDN, GAGE12H, WFIKKN2, CDHR3, LRRD1, HHLA1, ADRA2B, TMED8, CBFA2T3, RASL10A, LAG3, MOK, MIDEAS, DZIP1L, ANOS1, COL1A1, CHST6, ZC3H12A, RANBP3, HSD17B7, LRGUK, SLC22A14, GPBAR1, AHCTF1, FGF7, LYZ, LPAR5, UMODL1, UBXN2A, TENT5C, SGK2, CNTFR, ITGA7, IRF4, DONSON, DDR2, RAMP1, CELSR1, MINAR1, CSF3, SEMA4A, TPST2, SELENOS, EXOSC6, CRYM, NIT1, NCAPH2, MRPL18, S100P, KCNH8, MARCKSL1, PROSER2, CDK18, THRSP, C8G, ARL14EPL, TMEM151A, PDZD2, SMG8, TCP10L, UCKL1, NDUFV2, DAOA, DNAH10, PDIA6, MTRF1, HAP1, SRGAP3, HSPA1B, SLC2A6, ST13, OR4F3, DNAJB5, STKLD1, USPL1, SNRPA, LZTS3, RPAIN, HAPLN2, CHDH, ANO2, LRRC61, CHORDC1, ALG1L2, SLC66A2, SLC35B2, SLC38A12, CTXN1, FCRL5, IFT20, PNKP, RAB4B, POTEJ, PHF1, SQOR, TEKT2, GAGE2A, FAM117A, SCT, TAS2R7, P4HA2, CNNM3, TSACC, GAREM2, USP45, TRAF3, POTEC, MOB4, NDUFB2, CAP2, HIKESHI, CXCR5, VMA12, CCDC71, ODAD3, UPP1, KLK6, GRB10, HGH1, CPNE7, TINAGL1, MYO7A, KANK1, HPRT1, EPPK1, TNNC2, RHBDD1, APOA1, GFM2, BRI3BP, OFD1, CIMIP6, SGSM3, GAGE12D, SCIMP, CLEC18A, GPAA1, BCAP31, TRPM4, ZFYVE21, ARL5C, GAGE12G, CLEC18B, CNP, ZDHHC23, LHX4, TEX29, CACNA1H, ALLC, CCN1, CABLES1, BCL7C, NFS1, SACK1D, MMRN2, ILF3, TSHZ1, PPP1R27, STAMBP, LRCOL1, EFCAB7, CHADL, AR, GRID1, BTBD9, PRDX5, TAMALIN, LRIT3, FAM131B, CFAP70, PDE6G, NR2C2AP, SURF4, CCDC62, BIN1, PCBD1, TOMM20L, PDIA2, FASN, NRARP, NKX2-8, UBB, RBM23, LRIF1, GAGE8, SPR, CPT1C, TYRO3, ACR, ICOSLG, ZNF852, CORO1A, ODAD2, ITGA9, FOS, LSS, ENGASE, ATP2B3, EPCAM, EHD2, NUDT17, MOCS3, TMEM238L, CERS1, SEC31B, USP51, SDK2, BTN3A1, RFX4, SAMTOR, DLL4, SPRED3, MRPS6, PPM1K, DDX47, PRDM9, MRC1, LRRFIP1, SLC8B1, DNAJB2, MMP24, CLDN12, RYR1, ADAM32, CCDC88B, SIAH2, SMAD7, SLC7A9, ADM, NCAN, EPHB3, EFHD1, PCBP1, MYH9, TMEM102, RAB39A, ATP6V1C2, GNLY, HBA1, KCNK6, GIPC2, PSCA, KRT74, C5AR1
Column: 41467_2023_43157_MOESM6_ESM.xlsx-MCF7_HS_up_promoters-ACBD3
Caption: other readouts, however, including transcription itself, were less pronounced. An active promoter histone mark H**3**  Supplementary Data 3

Genes (1368): TMEM135, SIK2, HSPA5, SPINDOC, CAST, EIF2AK2, GPKOW, LRRC23, MME, TF, DOK2, CRYBG3, DPYSL2, PRDM12, UCN2, EPM2AIP1, KLK1, GLRX, COPZ2, TSPYL2, STIP1, ZNF394, SGSM3, SLC20A1, OR2B2, SNX3, GYPA, RAB6B, ISY1, HEMGN, GJD4, CBFA2T3, MIMS2, CBY3, RRAS, CSF1, CDK3, HSPA4, CFAP68, IVD, NES, CASP6, PCK1, FAM117A, PABPC4L, OR10C1, PTRHD1, ALAS2, SAXO2, HSPA1B, VCF2, ODAD3, EXTL1, PPP3R1, NIM1K, C1orf56, APOF, LAMB1, HSPE1, PRODH, TRPA1, CYP3A7-CYP3A51P, ST3GAL5, IER5L, TCEAL7, DYNLT2, SUGT1, GPRASP3, CATSPERZ, ACP5, PIP5K1B, GADD45G, CCIN, NUDT9, RAB3IP, SARAF, PGF, DYRK3, UBR2, PSMD13, BTG1, OR52L1, SHKBP1, TSKS, APTX, EFCAB7, HSPA4L, ZC3H12A, HOXB9, DAPK1, HSPA6, CLIC2, GFM2, GABARAP, IFT20, MVB12A, C2CD3, SH3BGR, FCMR, GNAO1, STC2, DNAJB1, BTN2A2, MAPDA, VMA22, CDKN1C, ID3, PRR36, SMIM10, GPCPD1, DUSP1, HMX3, CEMIP2, ERN2, TRMT112, BEST3, BEST2, TSLIG3C, LANCL3, HSPA8, LPCAT3, UBB, MORC4, CRYBA4, ARC, PPP1R14C, AKR1C1, ARRDC4, C2CD4D, ZNF177, SYNM, MRGPRD, ANKDD1B, ZFAND2A, C1orf116, LGR4, TSPAN10, DHRS3, TBC1D2, SERP2, MS4A6A, CREB3L4, ACRBP, CA8, ENO2, MT2A, ALAD, RNF7, CLU, EIF1B, EIF2AK1, TRIM67, TNFSF13, ZEB2, EPGN, FUT5, DHRS13, DNAJB2, TP53BP1, PGLYRP4, UBL7, CABIN1, SRSF8, CDC42EP4, FLOT2, ITGA5, CCDC71L, FBXO48, PPT2, GPRASP2, PDCL2, ID2, FAM181B, SH3GL3, SH2D1A, APLP2, H2AZ1, GEMIN8, USP17L7, TMT1A, PURG, PAQR4, HIBADH, KCNE5, ATPSCKMT, STAM, MAFA, LRRC2, ACER2, SPR, FAM167B, FDXACB1, CST6, A2ML1, BCAP31, ARLN, KPNA5, G0S2, GDI1, ABO, PODNL1, HBZ, C6orf132, KMT2E, OPA1, PRRT2, MLH1, TM2D2, ATG4A, LIM2, TMCC2, MICB, FLNC, FBF1, HSD17B12, HSPA1L, LRRC73, PLEKHA4, SP5, NKRF, CLGN, THAP2, MOCS2, KLF10, MRGPRE, MORF4L2, SPATA45, SLC45A3, AARS1, ALOX5, USPL1, ARHGAP5, KLLN, DNAH3, COA3, SLC43A3, KIF4B, TCEAL8, ZFPM2, OTULIN, CPEB4, TENT5A, RAP1GDS1, MLKL, CRYZ, CHRNA4, NDRG1, MCU, C2orf66, PGGHG, AHNAK, HBG1, GPRC5B, WDR38, HEXIM1, GUCA2A, PASD1, CLEC2B, TBX3, HINT2, PTCH2, HSPD1, PPP1R3B, ULBP1, TLCD4, TCF4, TMEM95, STPG4, MXD1, ALDH2, ASIC4, CD6, FBXO27, HSPB1, TMSB4X, ICOSLG, ZNHIT1, TGM7, ANKRD37, ACSS1, H1-0, ARHGAP45, AGPAT4, MCF2, SEPHS2, RPL3L, LHB, LRRC8D, TULP2, KIAA0513, TSC22D1, NFIA, GSC, ERMAP, FAIM2, TCEAL9, TRIB2, QRICH2, CLASP1, SLC7A5, TCTN1, ARHGEF33, HSPE1-MOB4, CD83, ATF3, TICRR, RAB4B, UBE2F, ANKRD42, LYG1, CCT6A, ALDH1A2, RANBP3, SMCO1, STAT2, OAT, DNAI4, EID2, GDF15, ADCY10, ANG, ART4, MRPL35, CCR10, CLCN4, SORBS1, ZBTB35, ALOX12, NUDT17, CITED4, DDIT3, SQLE, BANF1, PLA2G12B, MICU1, CPN2, MESP1, CCDC81, LAPTM4A, GSTT1, DNAAF3, CLCN5, PPID, SLC25A37, HMBS, MOK, UBQLN3, FBXO15, TMOD1, TAX1BP1, SAMTOR, PKNOX1, BCAS2, INSIG1, TEC, HSD17B7, MAEL, TSSK4, PARVB, MRFAP1L1, MYLK3, PPME1, SEMA7A, DNMT3L, GSDMB, DMTN, ABCB11, HSP90B1, NUDC, LBH, CAVIN3, GPRASP1, OLFML3, C5AR1, YPEL4, CPED1, RASD1, JARID2, VHLL, BICDL2, RBM45, C5orf58, HSPB2, GRK7, MINPP1, ACSL3, SPACA4, ATP2B1, MSX1, RHAG, KIAA1614, AKAP5, PELO, PCBD1, UPRT, SYNPO2L, CHST7, HERC4, IZUMO1, DCAF4L1, NOP58, ALDH1A1, MRFAP1, USP51, PTMS, CLDN9, LY6K, FAM53B, PDZK1IP1, SESN3, FAM178B, LRTOMT, PIGF, TOP1, FUT1, GAS6, PPP1R27, NAA16, CCL26, AFF1, MAGEB3, MRPS6, SOD1, KSR1, TCP10L, CERS6, DHH, STXBP6, EIF5, SMPD3, KBTBD8, COL6A5, TUBA1A, LDLR, NUDT4, CLEC2L, GMPR, DST, ISCA2, TXN2, KDM6A, C6orf47, RTN4, SEMA4B, CCDC27, MAPRE3, LRIT3, MITD1, IRF2BP2, NODAL, RTCA, PCOLCE, NRTN, SPON2, BCL2L11, TMEM245, DHX29, ST8SIA6, C11orf96, CENATAC, TYW3, CTR9, PCDH1, RPS27L, SVBP, MIPOL1, NPAS4, ARID3B, BEX4, BAG3, DPF3, CHST11, PROM2, MID1IP1, PARD6B, SLC25A21, PLAC8L1, CTF1, TSPAN7, GAL3ST1, PPP2CB, TRIM22, C19orf84, PCDHGA1, PDGFA, CA11, MAGIX, RAB33A, TXNIP, PLLP, BCL10, NKIRAS1, COMMD3, COL1A1, TMEM72, ZBTB32, SSX2IP, LY6G5C, CYP3A43, RHBDD1, HPRT1, CRYM, TNFRSF18, GCGR, DNAAF10, IL20RB, HERPUD1, NUCB1, ALDH8A1, FTL, SESN2, SLC8B1, CD247, GUCA1B, KDM7A, CYBC1, SNAP29, SPIN4, ZNF469, OFD1, ACKR4, STAT6, FRRS1, DUSP21, SCGB1A1, CD164, CITED2, ZNF280A, CHORDC1, LRCOL1, ZNF106, CFAP184, MT1X, IDH1, TRIM25, PSD2, ZNF674, RHCE, MGARP, TXNDC2, HS3ST3B1, SERPINC1, PSAT1, HDC, FKBP4, PPP2R5C, DUOXA1, CA1, LYL1, FILIP1L, SOD3, AOC3, EHF, DNAJC9, RASL11A, RIC8A, PHF6, INCA1, NKIRAS2, PSMD10, ZNF337, HOXB1, GPHRB, HBE1, NEXN, SLC2A1, UBE2L6, CACFD1, ROBO2, PABIR3, EPB42, SLC25A42, GYPE, ZNF664, CATSPERH, SLC7A8, TMEM130, HDHD2, SLC12A7, SNX21, MYB, PMAIP1, KLF6, FBLL1, TNFSF13B, PRRC2A, SLC33A1, APEX2, BCO2, HECTD4, GADD45B, PAN2, SERINC4, KCNMB4, LCOR, S100A10, IFITM5, TEN1, PTOV1, NPRL3, KCNJ16, ZG16B, BANP, DCTN6, SLC6A9, IFNL4, HSP90AA1, PMVK, HMGCS1, SPATS2L, ASAH1, BBS7, SP9, DNASE1, PRR13, NAPSA, KRT10, C4orf33, MAP3K8, TMEM161A, DGKE, SLC16A4, FAM151B, CKS1B, LIAT1, DEPP1, GMCL2, ASCL2, HSP90AB1, FOXL2, PLOD1, SIRT2, IL11, TMEM210, COL26A1, ST13, ASNS, KATNAL2, SQOR, ZFC3H1, CHAC2, ABHD16A, PNMA8A, LY6G5B, KANSL1L, CDKN1A, DEDD2, SYCN, PIERCE2, FOXN1, LMAN2L, ZNF382, TCP1, PRDM16, GYS2, ACVR1B, ELP4, AP4B1, CXCL11, GAL3ST2, RANGAP1, ALG14, MAPK13, ISL2, GAMT, BAZ2A, CREB3L2, SEMA6C, FER, PNLDC1, ARHGEF37, ALX4, SELPLG, TMEM132A, SPX, TECR, THYN1, NADK2, ERO1B, FECH, CEP162, SRRM5, HAND2, MICA, WBP2, C10orf95, USP6NL, CILP2, EDEM3, MYH9, FURIN, ADAM32, DCLRE1B, CARS1, HBA2, TLCD4-RWDD3, SWT1, CTSL, HIBCH, DSE, NUDT4B, RSAD2, HSPA9, NANOS3, PHF8, ZNF442, ERAL1, OSCP1, CKS2, MPZ, TJP2, FXR1, CMPK2, PGBDF, CDC42EP3, KLK6, NOTCH1, CACYBP, DNAJC30, GATA5, MAP7D2, LRRC57, LCN12, SMIM1, SCARB1, CTSB, BTN3A3, SIX4, FGD6, POP5, CNOT8, ANXA2R, GALNT4, CLCN3, TRAF6, TSPAN13, NRARP, BST2, RAB39A, EMX1, ADAM20, RNF168, ZNF467, MERTK, CHAC1, RNF113A, PMP22, KCNK4, IER5, PHKG1, DRC7, TIGD3, KIAA1958, CHPT1, RNF216, SACK1A, TICAM2, MEFV, CEP89, FBXO8, ITGA1, ARK2N, ZNF747, CDKN2C, ZFPM1, LENEP, ING3, HCRT, CCDC121, C7orf25, TAL2, ACTR3C, KIF5A, UBC, LSS, MYLIP, FOXD1, TRIM69, ALG1L2, SENP1, FTCD, VIPAS39, PPM1F, ATP2B3, DYNLT5, NPB, CCDC117, TAS2R7, CHLSN, LCT, PFKM, ROR2, NCAPH2, GNG7, ASIC3, TMEM139, ZNF706, GMCL1, ZSCAN26, MMP19, AQP1, ANAPC16, FITM2, GALM, ESPN, MAML2, COPA, CDC37, ENGASE, TGM2, GPR27, CPA2, SRSF5, GPHRA, CLDN12, UNC45B, TAL1, ZBTB40, MTERF2, RAPGEF2, ABHD3, CFP, AHSA1, MBNL2, SNAP23, GBP2, LEFTY1, IL21R, LDAF1, PPP4R3B, TNIK, PRDX5, FUT8, C20orf144, CNPY2, IFI35, ANAPC13, PLA2G4C, CTSV, TNNC2, YARS1, HTATIP2, LRRC61, CYSTM1, P4HA1, HOXA4, CRYAB, YIPF1, BAMBI, NXT2, RNF185, CXCL1, GPBP1, SGK1, PPM1M, RYBP, JMJD6, PPP1R15A, ZFYVE9, PRSS55, RNF223, MTSS1, HEXIM2, MRPL54, TTPAL, RELN, ZDHHC11, HBD, TNNI3, SLC17A8, RCN1, FZD4, PGBD1, TAF7, PLOD3, PNMT, MIER1, GCNA, IFNB1, TNFAIP3, VPS37D, EN1, CNOT10, ENC1, LRTM3, SOCS1, FAM90A1, IKZF1, BCL6, SIRT3, PRKAR2B, YWHAG, CAVIN4, TPM1, LGI4, ERRFI1, DNAJC7, ZBP1, AANAT, ADTRP, CCNDBP1, TAS1R3, C1QTNF6, INVS, ACSS2, CFAP70, ENDOD1, KAT2A, PTGES3, PLCB3, SAT1, EPRS1, FAM43A, ERV3-1, ERP44, ZKSCAN4, MICALL2, SOHLH1, ANXA1, PCDHGA2, ARL15, RHOH, SLC7A11, ITGB3BP, MAMSTR, PDCD4, CCDC34, JDP2, CRLF1, FAM227A, RNFT2, BID, KDM5A, OR52A1, TXK, OR4N5, TCEAL1, SPTAN1, LCN10, DERL3, OR9A4, SSC4D, NTN3, OXTR, FAM110D, HSD17B14, DNAJB4, MRPS14, HYPK, ZNF117, VAPA, JUND, OR9A2, ARAP3, SFMBT2, MSI2, TSEN15, FBLN2, EFNA1, HRH4, GJC2, ANXA6, C17orf67, DENND4A, PTGER1, VPREB3, FBXO7, PITX1, PLEKHF2, OAZ3, HSD17B13, CHADL, SULT6B1, WNT3, EPHX2, CDHR3, TNS1, ME1, SPHK2, SMG8, STIM2, APOE, CNN1, TAS2R8, MMS22L, MAP4K1, ATP2C1, TSC22D3, TSACC, TMPRSS9, SEC31B, CPD, WDR83OS, CHCHD10, JUN, TP53TG5, SERHL2, CCDC32, MSMO1, SYCP3, INPP5K, RAB39B, CACNA1G, EFNA2, DYNLL1, FLT4, CCT2, PRKD2, CYP3A5, CYB5D1, PRKAB1, TSEN34, SCT, PHGDH, TENT5C, OR2B6, TNFRSF4, PCYOX1, PEX39, MTCH1, TARS1, TRIM5, BCAT1, TRAF2, N4BP2L1, OSBPL6, POFUT4, MRPL18, MBOAT2, CNN2, COL2A1, SYDE2, HOMER2, EMILIN2, AAMP, LAMB4, KANK3, LINGO3, PCBP1, FAM177B, ARRDC3, ZNF436, UBE2B, CSRP2, ASCC1, XPO1, GML, AZIN1, BTG2, ASB16, BMPR1A, IL6ST, PRDX6, KREMEN2, CTPS2, PTGS1, SRP14, FRAT2, APLNR, CCL28, HBA1, MAGEH1, TPBGL, FKBPL, FAM24B, PGK1, ARMCX5-GPRASP2, SPMIP10, ARHGEF16, SPOCK2, ELL2, UCP3, TCF3, CASP10, MBLAC1, ERGIC1, PRR18, C22orf15, TPH2, NHLRC1, SP110, MCRIP1, FAM184A, JTB, EFCAB12, COL7A1, COLGALT2, CHRNA5, NECAP2, RIPOR3, RPS6KC1, CEP63, FLAD1, RTP3, DUSP19, ARHGEF12, MC1R, TSPYL4, IAH1, B4GALNT3, BAG2, DNAJA1, PLEKHG5, KIT, CMYA5, CD2BP2, P4HA2, OR51T1, ST6GALNAC1, SPDYA, EGFL8, C11orf52, LEPROTL1, MOB4, ACBD3, EPN3, SNX9, EXOSC6, LTBP1, ZBTB22, NARF, RBP5, KLHL25, SELENOK, RHEBL1, SH3BP5, ISG15, GPN1, DDIT4, EARS2, CD164L2, SREBF2, PPP1R3C, PIK3AP1, GPC1, LY6G6C, ZFP36L1, XPNPEP3, MRAP2, MEX3B, ADGRD1, ZNF441, HNMT, PCDH9, THAP1, CBS, COXFA4L2, TMC4, REM2, RHBDD2, TBC1D7, ATP1B3, ARL6IP4, TMEM97, OSER1, DIXDC1, CXCR4, LARP4, DHDH, CRB2, KIR3DL3, HSPB9, NINJ2, BMS1, CORIN, KCTD21, ABHD5, TPD52L2, FAXDC2, ATF7IP2, SLC49A3, EPHX1, SHISA4, OTOF, DPM3, UBR1, GKAP1, TMEM37, ACTRT3, HOXB2, LEAP2, SLC35B1, HCN2, CYS1, KEL, NPY1R, FHDC1, C8G, PGBD2, ARG2, ATP5F1B, SERPINH1, MITF, IFT80, GATA1, ACOX1, CAPN2, TMEM120A, NECAB3, RNASE1, RRAD, LRIF1, KCTD14, NAALADL1, GET1, CCDC92, MICAL3, CHD3, KLHDC8B, JSRP1, IFT70A, RGS2, TMEM263, ING1, ABTB2, ZSCAN31, H2AX, MESP2, DBP, MYO7A, SFT2D3, GABPB1, SOX3, USP32, ERMP1, ANLN, LYPD4, CD14, FCRLB, HCST, RXFP4, ACTL10, SLC3A2, APBA3, KCTD11, OR10P1, HSPH1, CREB3, USP13, MCM3, NCOA4, CCNP, MTNR1A, LRRC26, CHRNA2, ZUP1, GFPT2, OR51V1, MASP2, CLK1, SKA1, TMEM100, TM6SF2, EEIG2, KIZ, CCT4, TESC, GADD45A, UPK1A, JOSD1, FOXD3, FES, SLC27A2, NHLH1, OAZ1, IRF2BPL, OR2AE1, NHLRC4, FZD7, TPP1, SFTA2, HAPLN4, NSMAF, DYNC1I2, TBX18, ORMDL3, MYCL, PABIR1, MAGI3, IMP3, CIROZ, H2AP, SLC30A10, BNIP3L, PIH1D2, GTF3C3, ANKMY2, MBOAT7, WDR49, TRIM58, MTMR11, SELENOW, FBXL14, DNAJB9, IFFO1, HIKESHI, UBE2H, MANF, SPO11, TBX2, C19orf38, GPX5, HBQ1, PSPN, SHROOM1, SAMD15, ELOVL5, LPO, WHRN, SLC38A2, TSHZ1, EFCAB13, NPHP1, GRHL1, MIA, ENG, C1QTNF1, TNFRSF10D, MAP1A, PLA2G2F, PDE6G, ACHE, PEBP4, RHOV, CPOX, IFT172, SMAD7, ATP6V1C1, GFI1B, SLC5A3, DNAJB6, SCAND1, ACAD10, CXXC5, PSPH, TSPYL1, ZC3HAV1, APOA1, GYPB, DNAJB5, NPW, POC1B-GALNT4, ZNF609, SOAT1, RAB30, AJM1, OVGP1, DNHD1, EFEMP1, ALDH18A1, BECN2, ZNF138, CEBPB, PAFAH2, PILRA, ZKSCAN3, NOL4L, TENT4B, SPMAP2L, IQUB, CEBPD, KLF2, CCDC13, TPST2, NOXRED1, SLC35B2, AZI2, PRKCA
Column: 41467_2023_43157_MOESM6_ESM.xlsx-K562_HS_up_promoters-ABCB10
Caption: other readouts, however, including transcription itself, were less pronounced. An active promoter histone mark H**3**  Supplementary Data 3

Paper: PMC10654513 (part 1 of 2)
